Paper: PMC8872014
Gene lists read by software from the paper's tables and supplementary files (Rummagene). Names were converted to human gene symbols, whatever the organism studied; row order is not kept.

Column: healthcare-10-00389.nxml--Code; healthcare-10-00389.nxml--Failure_Mode
Caption: scale for the failure modes in Table 5, the mean value being presented in **Table 7**  The S, O, and D scores awarded by the team of specialistsF1F2F3F4F5F6F7F8F9
Genes (7): F7, F5, F2, F8, F9, F3, ATP5PF
